Paper: PMC13655064
Source: Rummagene, which extracts columns of genes from supplementary tables. Genes are given as human symbols even where the study used another organism, and not in the table's order.

Column: Supplementaryfile1.pdf-0-Antibody
Genes (12): BAX, BCL2, GAPDH, GFPT1, OGA, OGT, PCNA, RB1, SLC2A1, STK11, TERT, TP53

Column: Supplementaryfile1.pdf-1-Protein; Supplementaryfile1.pdf-2-OGT
Genes (5): GFPT1, OGA, OGT, SLC2A1, STK11

Column: Supplementaryfile1.pdf-9-GlcNAc
Genes (5): GFPT1, OGT, RB1, SLC2A1, STK11
